Paper: PMC12222022
Gene lists read by software from the paper's tables and supplementary files (Rummagene). Names were converted to human gene symbols, whatever the organism studied; row order is not kept.

Column: 41586_2025_8875_MOESM4_ESM.pdf-0-Alias3
Genes (5): C3 C4A C5 C6 SUPT20H
